Paper: PMC11227024
Gene lists read by software from the paper's tables and supplementary files (Rummagene). Names were converted to human gene symbols, whatever the organism studied; row order is not kept.

Column: main.nxml-Table_7-Antibodies
Genes (6): PECAM1, MCAM, CD274, CD8A, CXCL5, CXCR2
